Paper: PMC2360315
Source: Rummagene, which extracts columns of genes from supplementary tables. Genes are given as human symbols even where the study used another organism, and not in the table's order.

Column: 6603877a.nxml--Unnamed_0
Caption: with PAI-1, a presumed secondary marker of TGF-β1 activity, in the gastric cancer homogenates (**Table 3**)  Spearman's correlations between the levels of total and active TGF-β1 and various proteinases and proteinase inhibitors in 51 gastric cancer homogenatesuPAuPARPAI-1PAI-2MMP-2MMP-7MMP-8MMP-9TIMP-1TIMP-2
Genes (7): TIMP1, MMP2, MMP7, SERPINB2, MMP9, SERPINE1, MMP8
